Paper: PMC5942791
Source: Rummagene, which extracts columns of genes from supplementary tables. Genes are given as human symbols even where the study used another organism, and not in the table's order.

Column: pone.0195776.s001.docx-0-KCNS1
Caption: investigating the prediction of the effect of different drugs on chronic low-back pain [13] (**S1 Appendix**)  Study protocol.(DOCX)  Click here for additional data file
Genes (5): COMT, CYP2C19, CYP2D6, CYP3A4, OPRM1
